Gene lists read by software from the paper's tables and supplementary files (Rummagene). Names were converted to human gene symbols, whatever the organism studied; row order is not kept.

Genes (19): SMN2, GON4L, VAV3, PLD1, RRAS2, AP1S2, HMX3, TSN, LCORL, KLHL13, CDH8, KCTD12, MCM6, OR10Q1, KLHDC4, IZUMO3, ZAR1, PRPF40A, GATB
Column: media-2.xlsx-Selected_targets_for_validation-Gene_Name; media-3.xlsx-Off-target_sites-Unnamed_3
Caption: compared to the on-target sites (Fig. 3b, Sup. Figs. 8–13, Sup. Note 4, and **Supplementary Table 1**)

Genes (9): DNMT1, EMX1, SHANK3, UBE3A, FANCF, CUL3, SMN2, VEGFA, RUNX1
Column: media-6.xlsx-gRNA_target_sites_and_primers-Unnamed_3
Caption: Target site sequences for sgRNAs are available in **Supplementary Table 3**

Paper: PMC9882371
